Paper: PMC8176417
Source: Rummagene, which extracts columns of genes from supplementary tables. Genes are given as human symbols even where the study used another organism, and not in the table's order.

Column: jcav12p4134.nxml--Model_1
Caption: Table **3**  Risk score formula of Model 1 and Model 2GenesCDCA3RHOBTB1FBXL5PJA2FBXO7KLHL9RNF20CDC20SOCS6UBE2D3OTUD7APDE4DPELI2TOPORSPEX12UBE2CTRIM2EP300BFARRAG1RNF38MYLIPKLHL8TBL1XTRAF6FBXL4FBXW2ZNRF3
Genes (18): BCL6B, RNF149, UBE2C, RASD2, DTX1, MARCHF4, SPSB1, CDCA3, CDC20, CHFR, HECW2, PELI2, CADPS2, ZNRF3, USP2, TRIM15, PSMB10, RNF43

Column: jcav12p4134.nxml--Unnamed_2
Genes (28): ZNRF3, UBE2C, TRIM2, RHOBTB1, MYLIP, RNF20, FBXO7, RAG1, FBXL4, CDCA3, FBXW2, CDC20, EP300, TOPORS, OTUD7A, RNF38, PEX12, FBXL5, UBE2D3, SOCS6, TRAF6, PELI2, KLHL8, KLHL9, TBL1X, PDE4D, BFAR, PJA2
